Paper: PMC6393366
Source: Rummagene, which extracts columns of genes from supplementary tables. Genes are given as human symbols even where the study used another organism, and not in the table's order.

Column: fped-07-00044.nxml--Gene_Name; fped-07-00044.nxml--Ensemble_reference_ID
Caption: exome sequencing (WES) to identify list of altered genes involved in autosomal recessive ichthyosis (**Table 1**)  List of candidate genes for autosomal recessive congenial ichthyosisENSG00000165474Not knownENSG00000144452ENSG00000179148ENSG00000105141ENSG00000092295ENSG00000152661ENSG00000149418ENSG00000170426ENSG00000179477ENSG00000172548ENSG00000180316ENSG00000088002ENSG00000154227ENSG00000171954ENSG00000204020ENSG00000186395ENSG00000167114ENSG00000118402ENSG00000011201ENSG00000135862ENSG00000112357ENSG00000145476ENSG00000166224
Genes (23): ABCA12 ALOX12B ALOXE3 ANOS1 CASP14 CERS3 CYP4F22 CYP4V2 ELOVL4 GJA1 GJB2 KRT10 LAMC1 LIPN NIPAL4 PEX7 PNPLA1 SDR9C7 SGPL1 SLC27A4 ST14 SULT2B1 TGM1

Column: Table_1.XLSX-SNP_Indel_ANNO-Gene_Name
Caption: heterozygous conditions. Variants with minor allele frequencies equal or < 0.01 were 18 only (**Table S1**)  Click here for additional data file
Genes (17): ABCA12 ALOX12B ALOXE3 CASP14 CERS3 CYP4V2 GJA10 GJB2 KRT10 LAMC1 LIPN NIPAL4 PNPLA1 SDR9C7 SPINK5 ST14 TGM1
